Paper: PMC13709594
Source: Rummagene, which extracts columns of genes from supplementary tables. Genes are given as human symbols even where the study used another organism, and not in the table's order.

Column: v1.xml-Table_2-Gene
Genes (9): CAT, GAPDH, GPX1, HMOX1, IL22, IL6, NQO1, SOD1, TJP1
